Paper: PMC13748618
Gene lists read by software from the paper's tables and supplementary files (Rummagene). Names were converted to human gene symbols, whatever the organism studied; row order is not kept.

Column: 41398_2026_4386_MOESM1_ESM.pdf-4-EEF1A1
Genes (6): EIF3E EIF3L EIF2D ABCC4 EEF2 EEF1B2

Column: 41398_2026_4386_MOESM1_ESM.pdf-5-HMGB2
Genes (29): PCNA TUBB PACSIN1 IL12RB2 IL15 KIF2C RGS10 RGL1 STMN1 UBE2J1 TMCC2 KCNH2 VPS54 STIL TBKBP1 OGT PARP1 MCM7 RAD54L S100PBP WDFY1 SCD IFNG SIPA1 LYAR SPRY1 TK1 PHKB NCAPD2

Column: 41398_2026_4386_MOESM1_ESM.pdf-6-ADCY9
Genes (7): C1orf162 ALS2CL CFAP96 APP ASPH ANKMY1 ARVCF

Column: 41398_2026_4386_MOESM1_ESM.pdf-7-Unnamed_1
Genes (22): PPEF1 RRP1 SPEF2 PLXNA1 PPM1J NR1D1 MEGF6 PAIP2B NOL4L KIFC2 NEIL2 KCNC3 METTL9 RNF169 KCNQ1 STX1A NRBP2 LMO4 SGSH LSS STK4 PHF1

Column: 41398_2026_4386_MOESM2_ESM.xlsx-Antibodies-Unnamed_1
Genes (15): CD8A CD38 PTPRC CTLA4 CD14 CD19 CD4 B3GAT1 IL7R NCAM1 ICOS CD27 TIGIT CCR7 HAVCR2

Column: 41398_2026_4386_MOESM2_ESM.xlsx-Antibodies-List_of_flow_cytometry_FCM_antibodies_Abs_used_to_stain_the_PBMCs_in_this_study
Genes (5): IL17A IL7R CTLA4 CD4 IL10

Column: 41398_2026_4386_MOESM3_ESM.xlsx-Gene_signatures-Supplementary_Data_2_Gene_signatures_of_Treg_cell_clusters
Genes (1430): CD52 HOPX CTSW MAF SELL RALGAPA2 PTPRJ S100A6 PTMS COMMD6 PPP1CC ANXA1 NCOA7 PPM1G CBLB CDT1 UHRF1 HDAC1 ARPC4 KDM6A RPLP0 ZFP36L2 NDUFB2 RPL23 TSPO UBE2A ETFB H2BC9 H2AC12 DCTN3 COP1 FERMT3 LDHB TBL1X HMGN1 COX7C KNL1 IL32 RPL6 DECR1 RBBP4 CBX5 CAPZA1 PHB2 CDCA5 RPL32 PYCARD DOK2 CCR4 FOXP1 AQP3 KRT10 SERF2 SMC4 CKAP5 KIF11 RPS3A ZBTB20 CREBBP CMC2 RPS7 GNAQ SBDS MCM5 RHOA TPGS2 GALM MIF PELI1 H2AC13 TFDP1 CD2 SARNP AHNAK H2BC4 TPT1 DUSP1 NONO NDUFA13 PDE7A FAF1 APOO NASP ABRACL RSL24D1 ARRDC2 CALM1 PLAAT4 RPS25 RPS24 ATP11B RPL9 HNRNPD CORO1B RPS11 RFX3 NDUFB3 PRDM1 HNRNPA2B1 TRAT1 ADSL KIF23 PPP1R18 DENND6A CD79A CENPU SMAGP RBMS1 GIMAP5 NUCB2 SUZ12 ARID5B GTSE1 DDB2 SOD1 RRM1 STK38 PHACTR2 PDIA6 RPL17 CIB1 FRYL CDK1 ATP5F1C USP9X HLA-DQB1 LY6E CSGALNACT1 RAD51 CIAO2A TCP1 CDC14A TRAPPC9 VPS13D H2AC6 GPCPD1 RPL36A DIP2B ZEB1 KLF12 SMG1 PCLAF GIMAP7 TRIP12 FOXO1 HERC4 RPL19 GSK3B UQCR10 S100A10 MRPL51 TMEM258 SNX5 SUMO1 TUBA1B H2AC11 HLA-DPB1 BRCA2 SSH2 ANXA2 RPS6 HNRNPDL ZNF407 SIT1 PSMA5 RPS15 SIVA1 TBC1D4 JUNB ILF2 ABCC1 GLRX H1-10 TAGLN2 RAD51B EXOC6B ATAD5 JPT1 FLNA ATM RACK1 PRKCB UBE2S RABGAP1L CCNF PDE3B DTYMK LRRFIP1 TBC1D22A HSPB1 POLD3 TMEM131 ARLN TC2N SF3B4 PDE4D SOCS3 CDKN2C TRIR FOXP3 ADAM10 POMP RPL41 SMC3 PCM1 ATP5ME H2AZ1 IL10RA SHISA5 GPHN TENT5C PSME2 COX7A2L RPLP2 LPIN2 ISG20 RRM2 STAT4 SEM1 SLC25A3 RPS13 CKAP2 STK24 ARB2A BUB1 BCL2 ZFP36 IL2RA PSMA4 YWHAE GLRX5 RNASEK RPL35A PARP1 FBL SSNA1 COX4I1 SNRPG PFN1 PSMB8 APOBEC3C COTL1 ZNF831 CIT PPP6R3 TLN1 UQCRH TAP1 LRBA BCL3 SCFD2 RABL6 CD7 LMAN2 GTF3C6 STOML2 RABAC1 ZBTB16 DYRK1A RPL37 BRAF SNRPD1 RPS6KA3 MYO5A KLRB1 ARL4C FKBP1A RNGTT AKT3 SMC1A MAL CENPW PSMG2 ANP32E HMGB1 RPL23A FAM13A AAK1 GUK1 CHCHD2 EID1 BTG1 DAD1 HINT1 NELL2 RACGAP1 TMPO DPP3 EIF4A3 BTF3 TPX2 AURKB RPL22 CLSPN CNN2 RANBP1 TPP2 GPR183 MPC2 HELLS HSPD1 SF3B5 MCM4 PPP1CA MACROH2A1 SEC61G SLFN12L RASA2 MYCBP LSM5 PTPN7 RPL36AL HADHA ASCC3 MBD2 SNRPC CDCA4 ATP9B PIN1 HAT1 PTGER4 EIF3I DOCK2 MAN1A2 RPS4X H2BC7 ATP8A1 USP15 ATP5MK EPB41 LIG1 DTL CDCA7 CPNE2 TAMALIN PNRC1 STING1 RPL7 ATP5MC2 FAU NOSIP GPSM3 CHMP2A ZWINT TMEM106C ZFAND3 SKAP1 ANAPC16 RPL34 FUT8 RALY DDHD1 CDKAL1 ZNF644 SET CST7 NOP53 RB1CC1 FKBP8 BRCA1 PHF19 CHD7 SQOR TRAPPC1 PSMC5 ATF7IP TXN GNG5 NCAPH HNRNPAB LRIG1 COPE POLR2E RORA MRPL52 HERC1 RPL26 DAZAP1 LMNA ITM2A HPRT1 RPS12 USP24 ARPC2 NKTR SUCLG2 MZT2B MAP3K1 BTBD9 H2AZ2 RPL14 STOM NUDT1 RNF126 FOXM1 HSP90AA1 ANKRD28 CEP85L RPL8 CSK CD74 EIF3F FIBP PSMD8 OST4 MAN2A1 PBXIP1 CCDC167 PPP3CA SH2D1A SGO2 KIF2C TRMT112 SERP1 ATP6V1G1 TMEM219 ATP5F1A HJURP COPS3 DIAPH3 FABP5 CLTA FIS1 RBM33 CDCA8 FBXW7 PCNA PFKL ZNF331 PARP8 DNAJC15 ATP5PO ATAD2 TMSB4X CYRIB DNMT1 SMYD3 DOCK10 RAB1B RPS8 PRKCA WDR76 EEF1D WDR1 MIS18BP1 BATF DNAJC9 PREX1 MCM3 LPP DLGAP5 DDOST PSMA6 PKMYT1 H1-4 LIME1 MCM6 CHEK1 ERC1 AURKAIP1 KRTCAP2 SYF2 HAUS1 TADA3 MGAT5 AHCY RPS10-NUDT3 ARID2 NCAPG2 NUF2 HELZ COX6C MSN RPS26 FANK1 CAPNS1 INPP4B RPL30 NUTF2 ACTN4 EDF1 SESN3 RBBP7 MRPS24 SRP14 CALM3 RPS3 ZHX2 SRSF3 C1orf162 DDT RNF213 TLE5 FEN1 TALDO1 PMAIP1 SPC24 MRPS21 CERK OGT SMIM26 H2BC12 MZT1 UBAC2 LMNB2 NBAS GBP5 BAZ1B OGDH SNRPF MYADM TXNIP SATB1 PSMA3 SKP1 PPP1R16B ARFGEF1 OCIAD2 IQGAP1 COX5B FAM111A LSM7 CDC45 VCP DOCK11 MYO1G IQGAP2 SLC25A5 CDK2AP2 TCF12 RPS10 ATP5MG CD6 PLK1 FAS HNRNPA3 OSBPL8 CENPE MZT2A PTGER2 ANK3 RPL13 KIF20B GLCCI1 MKLN1 FAM111B CKAP2L VAMP8 PSMA7 BLOC1S1 ZYX BACH1 XRCC6 EIF5A GET3 UBC JUND HCST PRKCH SPN H3C8 TWF2 PFDN5 WWOX RECQL PSMB6 CD40LG YWHAH RPL15 GPR25 MT2A CCNI SKA3 EEF1B2 H2AC17 MAP4K4 CDC25B H1-3 EEF2 EPC2 H3-3B TOX2 ACTN1 S100A4 MON2 RPSA SNRPD3 NDC80 ATP2B1 YBX1 RHOG PRKX CKLF UTY LSM4 RPL36 PDCD5 HNRNPLL BRIP1 NCOA2 ARPC3 ARIH1 VRK1 MTHFD1 PSMD2 UFC1 PSMB10 UCP2 COX17 ALKBH7 ST13 FHIT ADRM1 LSM2 HLA-DMA SUB1 NIPBL SAP18 KIFC1 CCL5 H3C10 PYHIN1 LEPROTL1 KLF2 HMGN2 GABARAP LGALS3 DIAPH2 MBNL1 PRC1 RPL10A TNIK PRKD3 HNRNPUL2 NPDC1 PRR13 SETD2 UBL5 RGS1 RPL38 ZCCHC7 H3C2 CHST11 WDR7 TOMM6 CYBA ARHGAP15 CAP1 UBE2T ELOC ACTR3 HINT2 GPRIN3 SNRPA HLA-C COX7A2 LRRC8C NDUFS5 ITGB1 GTF3A AKAP13 SLC25A6 SIPA1L1 PRDX6 IFT25 HERPUD1 NUDT5 CALR NSA2 YEATS4 MED13 ATP5PB STIL HSPE1 ZNF462 RPL28 IKZF3 PKM IL2RG GIMAP4 VDAC3 MGAT4A USP34 RAD51AP1 GNAS HMGA1 TMEM50A PICALM PIM2 CDCA3 FOXN3 THOC3 PAN3 OAZ1 PLCL1 DDIT4 DUSP16 SLC40A1 MRPL57 TBL1XR1 PPP1R15A NDUFS6 TSTD1 TOX GBP2 SLCO3A1 HNRNPA0 PI16 LYAR PSMB2 PIP4K2A CACYBP COPS9 EML4 RPS4Y1 ZSWIM6 ERH CEP128 PPIB RPA3 TNRC6B ZNRF2 GZMA KMT2C FBXL17 PRIM2 NDUFB8 NSD2 BCL11B UBR5 DNAJB1 MELK ITM2B BRK1 PTTG1 E2F2 SSR4 CKS1B CAMKMT PMVK IFI16 RBX1 ARHGDIA USP47 SAMD3 COXFA4 FYB1 RAC2 IKZF2 CCT8 ARL6IP4 NDUFA11 DYNLRB1 DUSP2 CLIC1 APBA2 CENPF RPS19 DEPDC1B SPCS1 GSTK1 MAP3K5 COX8A ESYT2 RPS5 XRN1 RPS6KA5 TPM3 KIF14 CARHSP1 PA2G4 RPL5 ALOX5AP ZC2HC1A NDUFC2 RNF38 FBXO5 GMFG SELENOW PPP2R5C LTB RPS20 PHIP UQCRQ COX6B1 XBP1 MRPL37 LSM3 UFD1 TBC1D5 SAC3D1 TCF7 RFC4 CBX3 RPL24 ITK PIK3CA CELF2 SHCBP1 RIPOR2 H2AC8 GMNN RALGAPA1 SLC16A10 USP25 ENO1 RPL11 PLAC8 PPDPF CCNB1 CCDC91 VTI1A SEC13 MSI2 SRP9 EIF2S3 RPLP1 DYNC2I2 ARID1B ARPC1B MED13L SNRNP25 RPL29 ZNF706 ACAA2 ATOSA CXCR4 LCP1 KLRG1 STMN1 RNASEH2B ATP6V0C DYM NUCKS1 BBX PPP4C SKA2 PSMC4 UQCR11 CDCA2 RPS15A CCSER2 ATP5MC3 KLF6 RAB5IF BHLHE40 UBA1 CAPZB NDUFA1 MCM2 GLS TPM4 FTH1 PSMD14 ELOB RPS21 DUT SEC61B SLC9A9 RPL12 TMEM167A ANAPC11 ARL6IP1 H3C3 TGFB1 NEDD8 GYPC CNOT6L PRELID1 REX1BD SYNE2 IFITM1 GAPDH PAG1 TYMS TROAP UQCRFS1 NPM1 BACC1 H3-3A EZH2 TUBA4A ETFA NSF SCAND1 C11orf98 S100A11 ATXN1 MYCBP2 MDH1 UTRN RMI2 NHERF1 STIM1 CD48 HLA-DPA1 FDPS CDK13 RPS23 POLR2L ZDHHC12 FKBP5 EMP3 ACOT7 IL7R MRPL28 TMEM238 VPS13C NDUFC1 MARCHF6 DRAP1 UBALD2 VPS29 OSTF1 BIRC3 COG5 NAA38 CD27 RPS18 CSNK2B SUCLG1 SLBP VPS28 RTRAF HIRIP3 HNRNPF RASA3 ASPM MKI67 BBLN ATP5PF ANKH SASH3 RPL3 H1-2 SELENOH ERN1 C16orf54 TK1 CD59 ADAM23 PACS1 CHAF1A ANKRD17 CRIP2 MRFAP1 KIF15 SIK3 ADK CYTH1 HLA-DQA1 CD81 ARHGDIB PLCB1 TOMM7 RUNX3 CDC20 SLC38A1 CASK HIGD2A ITGA4 PRKCQ DDX39A JUN SELPLG NDUFB9 P4HB MT1E TIMELESS JMJD1C RPL39 RUNX1 ANAPC15 CIRBP CD3G ELMO1 SAT1 CEMIP2 LDLRAD4 TCF19 VAV3 NDUFA7 MAD2L1 LAPTM5 MYBL2 MRPL54 CENPP SCAF8 EIF4A1 CDKN3 LUC7L2 AUTS2 CKS2 SRSF2 PIK3IP1 BIRC6 KIF22 RPL13A NDUFA3 KAT2B JTB FOS WDR83OS SLC2A3 GSTP1 PCBP1 THEMIS SPC25 RBBP8 NDUFA9 SF3B6 TXK STAG1 RNASEH2A ARPC5 NUSAP1 ANKRD44 OXCT1 HAUS4 SERINC5 ATP5PD CENPX KAT6A MCM7 HIVEP2 TUFM ATP5F1E UQCRC1 WWP1 MND1 RPS27 SSR2 ID2 KDM4C ASH1L GABARAPL2 CFL1 STAM H2AC14 MT1X H2AX FCRL3 RPS28 FLT3LG ALYREF ATP5MF CNBP NEK7 IMMP2L CUL3 SPIDR PRDM2 RAC1 NDUFA2 CCR7 CD37 TMEM131L CYB561 CLDND1 LCOR DAZAP2 ANKRD36 RPL7A EIF3E CTSA DOCK8 NIBAN1 LIMD2 RPL22L1 TNKS FNDC3A RPL10 IFI27L1 CALM2 TULP4 LIMS1 NDUFB10 COX6A1 RPL35 PCNX1 EEF1G HLA-DRB1 TTC39C BRWD1 TMSB10 UBA52 ANKRD12 PTPRC YWHAQ BAK1 PGAM1 RAD21 MTCH2 PTMA SNRPB NDUFAB1 PRDX5 PTPRCAP HNRNPR ACAT2 C12orf57 ITGB1BP1 PUM2 C12orf75 HDGF TOPBP1 SLC1A4 BCAS3 IDH2 CCDC7 PARK7 CENPH BIN1 EIF1 ANKRD11 CERS6 JAZF1 RPL27 PEBP1 TSHZ2 KPNA2 CCT5 RBM8A BACH2 ATP6V0E1 CTLA4 TRADD NDUFV2 MLLT3 RASSF3 MXD3 TAF15 H2AC16 H3C4 HMGB2 CEP78 EXOC4 CRIP1 DYNLL1 LAMTOR4 GZMK HSD17B10 LNPEP SSRP1 ATP6V1F DUSP4 TAF10 MAZ MAML2 BLTP1 EIF3L H4C3 ANTXR2 PIK3R5 RSL1D1 BCL2L12 ATP5IF1 GDI2 HUWE1 MYL12B NRM SGMS1 ACTB PLCL2 CHD1 E2F1 TSC22D3 GNAI2 FANCI FTL WDR70 CUTA NDUFB4 LDHA INCENP H2AJ ILK CDKN2A CSTB NME2 PET100 RAPGEF1 TCEA3 RPL4 ESYT1 LMNB1 USP1 ZDHHC20 FYN PAM LEF1 KIF4A LGALS1 UQCRB BIRC5 AIF1 BAX ANLN TRAPPC5 CCNB2 CEP55 TUBB4B SLC4A7 COX5A EFHD2 SMDT1 ROMO1 B2M RGS10 RPL39L TTN LAG3 PSME1 CCR6 LSP1 EEF1A1 NCAPD3 PSMB9 MYBL1 ARF5 PRDX2 ARL15 TXNL4A PRKDC MTA2 AP2S1 RPL27A ATP5MJ ATP5F1B ISCU HIGD1A ANP32A PSMC3 NUDT21 SUMO2 HADH RFC2 ZNF292 TUBA1A VPS13B RPS9 RBM17 RPL21 NCAPG CTSB MRPL27 PRDX3 RPL37A TUBB CCT6A H2AC20 ARF1 LAT SAE1 FMN1 ACTG1 COX7B DPYD VIM ITPR2 SEC11A HLA-DRA TMA7 AP3B1 ASF1B RPL18A GSTO1 INPP5D RPL31 HMGB3 TGFBR2 LAMTOR2 BANF1 CD38 RAN DENND1B MICOS10 SORL1 TOMM20 IER2 RPS29 C1QBP HPGD RAB8B SH3BGRL3 EZR TOMM5 HMMR PRDX1 SRGN UBXN1 RFX7 PLP2 PUM1 CCDC34 ATXN7L1 NR4A2 PLXNA4 NCOA1 KANSL1 GPX4 CD3E RPS16 MAP3K2 SMCHD1 TUBG1 WNK1 CR1 RPS2 STK39 CCNA2 RBPJ GNB2 CCDC88C LBR PSMB3 POLR1D SPTAN1 HSP90AB1 CD99 TRABD2A ICAM3 RICTOR NDUFA6 TNFAIP3 SAMSN1 RPS27A GGCT TBCA CAMK4 TIGIT NDUFB11 CD3D YPEL3 SLC12A6 APRT TIMP1 NDUFB6 CAMK2D ANP32B DDX17 ABHD14B CYC1 HNRNPA1 PSMB1 CDC42SE2 NFKBIA RPL18 UBE2C MAP4K1 LRR1 EIF3H PKN2 SNRPE ATP5F1D TXNDC17 GINS2 RPS14 GSDMD CORO1A VWA8 ALDOA ANXA5 RPA1 UXT RBM3 CDHR3 THADA CENPN SHMT2 SHKBP1 PPIA NCAPD2 TOP2A SMC2 NDUFA12 HSPA8 RBIS ABHD17A SNRPD2 DEK CENPA TACC3 PSMA2 SNU13 RTKN2 RPS27L EIF3G CD55 NACA VDAC1 IFITM2 SNRPN H1-5 EIF3K MYL6 TNFRSF1B DBI VAMP2 NOP10 MACF1 CLASP1 SUPT16H ANXA6 C19orf53 TUBA1C DHFR SPTBN1 FNBP1 MBD5 HLA-DRB5 UBB DENND4A H3C7 RBFOX2 CTSC CENPM RPS17 CHD2 MDH2 COMMD4 HDAC4 MYL12A RNASEH2C TPI1 NDUFB7 ERBIN RBMS3 FXYD5 ERP29

Column: 41398_2026_4386_MOESM3_ESM.xlsx-Treg_cell_signatures-Supplementary_Data_2_List_of_gene_sets_related_to_specific_Treg_cell_features
Genes (44): PPP3CA ZAP70 PIK3CA FOS PTPN7 PIK3R1 PRKCA ELK1 CALM1 PRKCB SOS1 PPP3CC CD247 CD3G PPP3CB PIK3CG NFKBIA NFATC3 CALM3 CALM2 RELA LAT MAP2K1 NFKB1 NFATC2 JUN MAPK8 MAPK3 LCK RAF1 PLCG1 RASA1 NFATC4 MAP3K1 NFATC1 MAP2K4 VAV1 HRAS FYN GRB2 CD3E RAC1 CD3D SHC1

Column: 41398_2026_4386_MOESM3_ESM.xlsx-Treg_cell_signatures-Unnamed_2
Genes (18): EBI3 GZMB IL2RA CTLA4 LGALS1 LAG3 ENTPD1 IL10 FGL2 TGFB1 HAVCR2 TNFRSF18 IL12A PRF1 TIGIT PDCD1 GZMA NT5E

Column: 41398_2026_4386_MOESM3_ESM.xlsx-Treg_cell_signatures-Unnamed_3
Genes (15): ITGAE CCR1 CXCR4 CXCR3 CCR7 CCR10 CCR8 CXCR6 CCR9 CCR2 CCR5 CCR4 SELL CCR3 CCR6

Column: 41398_2026_4386_MOESM3_ESM.xlsx-Treg_cell_signatures-Unnamed_4
Genes (60): GPX1 FOXL2 TOP2A GZMA CASP3 VDAC1 ACIN1 IFT57 DIABLO BID MOAP1 LCK BAK1 APAF1 TPD52L1 DNM1L NLRC4 BCL2L1 COL4A3 BAX CDIP1 CECR2 SOD1 BAD DFFB F2R F2 AIFM3 BCL2L10 PPT1 PSEN2 AIFM1 CASP8 DEDD2 TP53 HIP1 BBC3 CASP9 CDKN2A BIK NDUFA13 MCL1 SFN PDIA2 CASP8AP2 PMAIP1 IFI6 DFFA GZMB SMAD3 CYCS CIDEA CASP2 STAT1 IFNB1 BNIP3 TNFSF15 VCP CASP7 MTCH1

Column: 41398_2026_4386_MOESM3_ESM.xlsx-Treg_cell_signatures-Unnamed_5
Genes (43): POLD3 DTL CLSPN UHRF1 PRIM1 SLBP RPA2 CDC45 BLM MCM4 UNG USP1 E2F8 TIPIN EXO1 NASP CASP8AP2 PCNA RAD51AP1 CDC6 DSCC1 UBR7 WDR76 HELLS GMNN POLA1 CCNE2 MCM6 GINS2 CHAF1B TYMS BRIP1 FEN1 CDCA7 RFC2 RRM1 MCM2 ATAD2 RRM2 RAD51 MCM5 MSH2 CENPU

Column: 41398_2026_4386_MOESM3_ESM.xlsx-Treg_cell_signatures-Unnamed_6
Genes (54): ECT2 CENPF CDCA2 CCNB2 TUBB4B HMMR CKS1B GAS2L3 G2E3 BUB1 KIF11 AURKB TTK TACC3 HMGB2 BIRC5 ANP32E NUF2 MKI67 CDC20 CDK1 TMPO AURKA KIF2C ANLN KIF20B GTSE1 CDCA8 PIMREG NEK2 CKAP5 LBR SMC4 CENPA JPT1 CKAP2L CDCA3 KIF23 NUSAP1 NDC80 UBE2C TOP2A TPX2 DLGAP5 CDC25C CBX5 HJURP CENPE PSRC1 NCAPD2 RANGAP1 CTCF CKAP2 CKS2

Column: 41398_2026_4386_MOESM3_ESM.xlsx-Treg_cell_signatures-Unnamed_7
Genes (20): TPI1 GALM PKLR GCK BPGM GPI PGM1 PGM2 HK3 PGK1 ALDOA ALDOB PGAM2 PFKL HK2 ALDOC ENO1 ENO2 PGK2 PGM3

Column: 41398_2026_4386_MOESM3_ESM.xlsx-Treg_cell_signatures-Unnamed_8
Genes (26): MDH1B IDH3A DLAT DLD PDHA1 ACO2 PC IDH3B ACLY MDH2 IDH3G SUCLG1 SUCLA2 CS MDH1 DLST FH IDH2 PDHB SUCLG2 ACO1 SDHA SDHD SDHB OGDH IDH1

Column: 41398_2026_4386_MOESM3_ESM.xlsx-Treg_cell_signatures-Unnamed_9
Genes (10): PLIN5 PPARA CPT1A IRS1 AKT2 ABCD2 FABP1 IRS2 ABCD1 TWIST1

Column: 41398_2026_4386_MOESM3_ESM.xlsx-Fragile_signatures-Supplementary_Data_2_List_of_gene_sets_related_to_fragility_of_Treg_cells
Genes (30): CD27 CCL5 TBX21 CXCR3 RORA CCR5 STAT3 IL13 IL22 HIF1A ICOS BATF RORC IL7R LGALS1 GAPDH CSF2 IL6 IL17A CD58 CXCR6 CD28 IL2 IFNG CCL4 CCR2 KLRG1 MTOR CD69 ITGAE
